Source: Rummagene, which extracts columns of genes from supplementary tables. Genes are given as human symbols even where the study used another organism, and not in the table's order.

Genes (14): CCL11, CCL2, CCL3, CCL4, CCL5, CXCL3, IL10, IL13, IL17A, IL2, IL3, IL4, IL5, IL6
Column: mbo002162800st1.xlsx-sheet1-Unnamed_8
Caption: affecting the type and magnitude of the host cytokine response (Fig. 2; see also **Table S1**)  Kinetic profiles of various cytokines in the lungs of the mice infected with various doses (equivalent to CFU of 105 or 106 or 107) of either the wild-type KN99α or the cda1Δ2Δ3Δ mutant strain, determined at 1, 3, and 7 days postinfection. Lungs were excised and homogenized as described in Materials and Methods, and 50 µl of the homogenate was used for the assay. Concentrations of the cytokines are expressed as pg/ml of the homogenate. Comparisons of the concentrations of the various cytokines were performed between the lungs of the mice infected with KN99α and with the corresponding cda1Δ2Δ3Δ strain. Data for the 107-CFU infection are representative of two biological experiments with three mice per each time point. Data for the 105- and 106-CFU infections are from one biological experiment with three animals per each time point. *, P < 0.05 compared to the corresponding wild-type or cda1Δ2Δ3Δ mutant strain-infected lung homogenate  Table S1, XLSX file, 0.02 MB

Paper: PMC4959652
